Source: Rummagene, which extracts columns of genes from supplementary tables. Genes are given as human symbols even where the study used another organism, and not in the table's order.

Genes (10): AKT1 CDH1 CTNNB1 HGF IGFBP1 IRS1 OPCML PTEN RELN TNFSF10
Column: 41389_2018_Article_115.nxml--Gene_name
Caption: To further evaluate the downstream pathways responsible for the suppressive effect of TREM**2**  Different gene expression profile between TREM2 overexpression MHCC97H and the controlIncreased expression > 2.5-foldCDH1OPCMLRELNIGFBP1CTNNB1PTENTNFSF10Decreased expression > 2.5-foldHGFAKT1IRS1TGFβ1

Paper: PMC6350080
